Gene lists read by software from the paper's tables and supplementary files (Rummagene). Names were converted to human gene symbols, whatever the organism studied; row order is not kept.

Genes (16): AKT1, BAD, BAX, CDK4, CSN1S1, CSN2, CSN3, GAPDH, PCNA, PDK1, PIK3R2, PPP2R5D, RHEB, RPS6, RPS6KB1, TSC2
Column: 12864_2024_Article_10761.nxml-Table_2-Gene_name

Genes (7): FGFR2, HSP90AB1, IL4R, PIK3R2, PPP2R5C, PPP2R5D, PRKAA1
Column: 12864_2024_Article_10761.nxml-Table_6-Gene

Paper: PMC11414179
